Gene lists read by software from the paper's tables and supplementary files (Rummagene). Names were converted to human gene symbols, whatever the organism studied; row order is not kept.

Genes (39): ELN, GSS, SIRT3, SIRT1, PRKN, NQO1, SQSTM1, CYCS, CDKN1A, HMOX1, COL1A1, LAMP2, PINK1, BAX, GLB1, HIF1A, HPRT1, PPARGC1A, IL6, BCL2, GABPA, CS, CDKN2A, SOD2, YWHAZ, MAP1LC3A, IL1B, PRKAA1, BECN1, MTOR, TBP, PUM1, NRF1, SOD1, TFAM, NFE2L2, COL3A1, CXCL8, TP53
Column: molecules-27-06183.nxml--Gene
Caption: (Fluidigm, San Francisco, CA, USA). The primers were obtained from Fluidigm, as described in **Table 2**  List of primers used in this workCDKN1ACDKN2ACOL1A1COL3A1CSELNTBPBCL2PUM1TP53PARK2GABPATFAMSOD1NRF1HPRT1HIF1AYWHAZPPARGC1ASIRT3SIRT1SQSTM1PRKAA1PINK1LAMP2BAXMAP1LC3ACYCSSOD2HMOX1BECN1NQO1MTORNFE2L2GLB1GSSIL1BIL6CXCL8

Paper: PMC9571003
